Paper: PMC12523025
Source: Rummagene, which extracts columns of genes from supplementary tables. Genes are given as human symbols even where the study used another organism, and not in the table's order.

Column: 12920_2025_2241_MOESM1_ESM.xlsx-Table_S1-Unnamed_0; 12920_2025_2241_MOESM1_ESM.xlsx-Table_S6-LASSO_SVM-RFE_RF
Genes (6): BTG2, SSR4, CXCR4, CSF3R, CSF2RB, GPSM3

Column: 12920_2025_2241_MOESM1_ESM.xlsx-Table_S2-Total_necroptosis-related_genes_obtained_from_the_GeneCards_database_with_a_relevance_score_1
Genes (106): SIRT2, MLKL, UCHL1, SLC25A37, CHMP4B, TLR4, AURKC, TNF, TNIP1, HNRNPA1, MEFV, SIRT6, ADAR, IKBKB, TRADD, NFE2L2, NAT2, JUN, PITPNA, FADD, NFKB1, CXCL5, SPATA2, PDCD6IP, CDK9, HMGB1, GNLY, FLOT1, MYD88, AIM2, DIABLO, TRPM7, XIAP, PTGES3, CASP8, PELI1, UVRAG, HTRA2, FNDC5, CFLAR, PANX1, HSPA5, NGFR, BIRC2, BCL2, TRAF2, KLHDC10, FAS, SIRT3, MAPK14, AREL1, PPP1R3G, METTL3, FMR1, AIFM1, TNFRSF1A, GJB1, BIRC3, FNDC4, TNFAIP3, RIPK1, CD274, EZH2, RB1, FKBP1A, ZBP1, CTSB, SLC39A7, ITPK1, ANGPT2, TXN, PRKAA1, PRKN, GSK3B, MAP3K7, TNIP3, TYRO3, FLOT2, IPMK, PGLYRP1, AXL, DAPK1, NAT1, PRKAA2, FASLG, SFTPA1, MERTK, IL37, NFKBIA, CASP6, DNM1L, MYC, CYLD, FASN, GSDMD, RIPK3, TIMM50, TRAF5, SERTAD1, TP53, PARP1, USP22, BRD4, RALBP1, STING1, TP53I3

Column: 12920_2025_2241_MOESM1_ESM.xlsx-Table_S4-NRGs
Genes (71): SPATA2, MAPK14, PRKAA1, SFTPA1, FADD, GSDMD, FAS, PRKAA2, IPMK, METTL3, ITPK1, BCL2, CASP8, SIRT3, EZH2, FNDC4, MERTK, MLKL, SERTAD1, AURKC, RIPK1, PRKN, TNIP1, CDK9, SIRT2, ANGPT2, TNF, DIABLO, IL37, GSK3B, PITPNA, FNDC5, TRAF2, TYRO3, AREL1, HTRA2, FASN, DNM1L, BIRC2, DAPK1, TP53I3, AIFM1, CD274, TRPM7, PANX1, RIPK3, PPP1R3G, CASP6, MEFV, MYC, NAT1, MAP3K7, TP53, TRADD, UCHL1, TRAF5, KLHDC10, STING1, SIRT6, GJB1, FMR1, FASLG, RALBP1, TIMM50, NAT2, CXCL5, IKBKB, AIM2, PGLYRP1, USP22, NGFR

Column: 12920_2025_2241_MOESM1_ESM.xlsx-Table_S4-Markers_NRGs
Genes (35): PELI1, NFKB1, TXN, NFKBIA, HSPA5, MYD88, PDCD6IP, JUN, BIRC3, TNFAIP3, CFLAR, HNRNPA1, PARP1, GNLY, SLC25A37, FLOT1, ADAR, CHMP4B, SLC39A7, TLR4, RB1, PTGES3, NFE2L2, TNIP3, XIAP, CTSB, ZBP1, BRD4, HMGB1, UVRAG, TNFRSF1A, FKBP1A, AXL, CYLD, FLOT2

Column: 12920_2025_2241_MOESM1_ESM.xlsx-Table_S5-High-NRGs
Genes (424): NPM1, MARCKS, VAPA, RPS15A, ATP5MG, PNN, C9orf78, NFKBIZ, RPS3, PEA15, TRAM1, SLC25A37, CD3E, TPM4, G3BP2, RPL28, RHOG, MNDA, RPS23, MPHOSPH8, JMJD1C, H3-3B, CIRBP, SEC14L1, GRB2, ASAH1, PIK3R1, HLA-E, CNOT6L, ZFP36L2, MORF4L2, BASP1, CCNL1, WSB1, PTTG1IP, UBE2R2, SRSF7, TUBA1A, BRD2, IFNGR1, SLFN5, PIM3, RPS18, ZFP36L1, CTSB, SARAF, WAS, MT-ND5, CDC42, LNPEP, COL1A2, MATR3, TPSB2, RNF149, NFKBIA, RPL38, HMGN1, UBE2B, RPS4X, SAMSN1, VIM, RBMX, RAN, RPS20, SEPTIN6, PPDPF, SLC2A3, RPL35A, RPS7, RPS11, TMSB10, PSAP, PTEN, RYBP, SERPINA1, RPL13A, VASP, RPL5, SEPTIN9, SLC38A1, NUCKS1, MCL1, MT-ATP6, PPIA, ZFP36, SLC25A6, TXNIP, NUMB, NAMPT, RPL39, S100A6, ARPC5, SERPINB1, RPS13, RPL13, NCOR2, NIBAN1, COMMD6, CARD16, S100A9, ARF6, ERP29, LITAF, ETS1, RPL14, IER2, SDCBP, FPR1, JUNB, IKZF1, RPL31, DDX24, IFI6, SKIL, SMCHD1, MT-ND4L, LMNA, EZR, FOSL2, CD99, RPL35, WTAP, RPL19, PTGS2, RASSF5, SOD1, DDX3X, WDR82, QKI, RTN3, CCND2, RAB7A, BPTF, ARPC3, PLEK, HSPA5, STAT3, FYB1, RPL3, RPL26, PPP1R15A, MXD1, RPLP1, CEBPB, PDCD6IP, PPIF, DAZAP2, RPS27, NCOA4, MLLT6, SMAP2, ZYX, FTH1, LCP2, LRRFIP1, RPL18, SRRM1, ITM2B, HSPA8, RPS19, RPS3A, TKT, PPP1CC, KMT2A, RAD21, ATRX, MT-CYB, RTN4, S100A11, TNFAIP3, RPL11, ADAR, SAT1, RPL6, YPEL3, HLA-C, RGCC, LBH, PTMA, DUSP1, ATM, EIF4B, SYAP1, ATF7IP, CSRNP1, RPL7A, KDM6B, FOSB, EFHD2, TOB1, SRSF11, CCL5, PLSCR1, HP1BP3, RPL24, RPL32, TNFRSF1B, ANP32B, PICALM, NOP10, RPL36, CDKN1B, CAPZA1, RPS21, UBE2D3, CD46, RPL27A, RPL15, UQCRB, IRF1, IFITM3, SET, RPL10, RPS14, ATP5MC2, PTGES3, NAP1L1, S100A8, RIPOR2, NDUFS5, ETF1, GLUL, IER5, RPS5, LSP1, COL1A1, TAPBP, RPS2, ACTB, MAP1LC3B, CD44, TERF2IP, ATP6V0D1, UBA52, ARL4C, ZFAND5, COX6C, PPP2R5C, NPC2, PRR13, IQGAP1, NABP1, RAB31, ETS2, DNAJA1, CD55, CD2, EEF1B2, NACA, RACK1, TAGAP, SNRPD2, SH3GLB1, FKBP1A, RPLP2, ZC3HAV1, RNASET2, BRD4, TAGLN2, RPL36AL, PFKFB3, SOD2, ACTR3, OSBPL8, EIF3E, RUNX3, RPL12, IL7R, MT-ND4, CDKN1A, FYN, PIP4K2A, COX4I1, RPS27A, EIF3H, CST3, IVNS1ABP, MBNL1, RPL29, RSL1D1, LEPROTL1, NSA2, RBPJ, PSIP1, SERPINB9, NFE2L2, MYADM, BOD1L1, EEF2, PPP1R15B, STAT5B, COX7C, LYN, RPS17, ALOX5AP, HIF1A, CALM1, PNRC1, NUCLEOLIN, EIF4A2, GCC2, IKZF3, IL32, MACF1, SON, JUN, SEPTIN7, VMP1, MTDH, HINT1, LUC7L3, SHISA5, BAZ1A, HMGB1, EEF1A1, TXN, RPL27, LDHB, CMTM6, RPL8, SMDT1, GNAI3, KLF6, BHLHE40, LGALS3, ARL5B, FAM107B, PGK1, BIRC3, GADD45B, CYLD, APBB1IP, RPL34, CD52, RPS6, TTC3, MIDN, RAB1A, RPS8, PFDN5, ARRB2, OST4, EMB, RPL37A, PABPC1, CASP4, ADD3, FTL, FCER1G, RPS24, SLA, PAK2, CD63, IFITM2, LRP10, CDC42SE2, DDX21, TYROBP, DNTTIP2, PEBP1, GNAI2, CHD1, PTPRE, COTL1, MT-ATP8, ATP1B3, MAF, RHOB, PNRC2, IFNAR1, PREX1, KTN1, R3HDM4, RPS28, SRGN, RPL30, CFLAR, RPL4, HNRNPH1, VAMP2, ATP2B1, HNRNPD, MAPRE1, LAMP2, RPSA, RPLP0, TNFAIP8, MSL1, APLP2, PRPF38B, BTF3, UHMK1, RPL22, CSTB, RPS16, IL1RN, RPS15, RPL37, MT-ND2, PLAUR, RPS12, RPS25, GRN, CXCL8, SMARCA2, CYRIB, GCA, RPS29, HNRNPDL, CLIC1, LCP1, PPP1R18, FAU, TOMM7, ZBTB38, BCL3, SYNE2, CHMP4B, RPL23, ITM2A, ANP32A, SPOCK2, BRI3, RPL10A

Column: 12920_2025_2241_MOESM1_ESM.xlsx-Table_S5-DEGs
Genes (335): ESYT3, HSPA13, FCRLA, LCE1B, CD27, SERPINI1, PNOC, PANK1, CPEB2, TPR, TP53INP1, FCGR2B, CYBA, GNG7, PIP5K1B, IRAG2, APLNR, TAGLN, RLIG1, LAMB4, TMEM176A, GLDC, XBP1, CASP10, EEA1, ODAM, HBG1, DERL3, KRT19, ODAPH, CXCL13, CALML5, MGP, ERLEC1, TPPP3, IGLL5, FUT8, KLF2, CD14, FCMR, SOCS6, CYP24A1, CCNT2, SLC19A2, TXNDC11, RALBP1, PPBP, MME, CORO1A, NCF4, BHLHE41, HAL, ANK3, TLCD3A, TRIM13, ZNF275, ANKRD29, MMP9, IL2RG, E2F8, DLX2, C16orf54, TGM2, STXBP5, DNAJB9, FAM20A, TNFRSF17, AKR1B1, PGAP1, CHST15, VNN2, MMP13, STX19, CHL1, AADAC, ANXA6, GLYR1, KRT80, PPM1L, TYRP1, ARG1, MMP3, CXCL1, ZNF823, SELE, TMEM176B, AKR1C1, WASL, ICAM2, VAV3, MZB1, CARD8, RARA, GYPC, TP53AIP1, ANKRD35, C3, SEC11C, CFI, CDK14, PIM2, MPPED2, NGEF, HLF, NEBL, VOPP1, KCNN3, CCDC69, ANPEP, IGFBP4, SLC12A8, FOXN1, ACTA2, RARRES2, SFMBT2, EXPH5, MYO6, LPXN, SFRP4, IL10RA, NHSL1, BIN2, HCK, LRIG3, ABHD5, IL24, AMPD1, PDGFD, RAC2, KRT10, P2RY8, CHST2, COL4A1, CYP4F22, RASSF6, CAPNS2, FLG2, SACK1C, TDO2, CXCL6, CXCL12, ENPEP, CLIP1, COL15A1, ISL1, BBOX1, CYTH1, AADACL2, SASH3, ACP3, NPR3, ESF1, TAPBPL, CYP3A5, DAPL1, ZNF57, CDSN, GAREM1, HS3ST6, NEDD9, SLC27A6, CEACAM1, COBL, FKBP11, CD180, ASPRV1, BAMBI, ATP6V1C2, GPR160, PLAT, CD177, ENDOU, GBP6, FAM76B, CCL19, TNFAIP6, ENTPD1, DUSP5, CWH43, IGF2, TBC1D9, ACKR1, CD79A, TXNDC15, SLC7A7, ICAM3, PDZRN4, KRT76, RPTN, LY6G6C, CD19, DCT, EPB41L4B, C1QA, CLPTM1L, FCGR3B, WFDC5, CCL18, FCN1, GZMB, PLPP5, CD69, ENPP2, ST6GAL1, PTP4A3, SCIN, MS4A1, KRT2, ELMO1, ELOVL4, EGFL6, NCKAP1L, DNAJA4, CLCA4, ISG20, TOM1L1, FNDC1, ZNF273, SDR9C7, ARRDC4, ABCA12, VWF, CYP27C1, HMGCR, PLAC8, RORA, DSC2, DAAM1, IRF4, PIR, PLAAT1, LAX1, RNASE1, SELP, KRT3, HSPA4L, SLC47A2, LY96, NSG1, A2ML1, PLXDC2, MMP7, SLC16A9, RDH13, PRDX4, MAMDC2, MYL9, SLC15A2, DDIT4L, IL6, XK, OCLN, RNASE6, CPNE5, SDF2L1, CD48, RHOH, SAA1, YOD1, FCGR3A, HPGD, SEL1L3, PROK2, MERTK, CXCL14, HSD11B1, MEI1, THEMIS2, SEL1L, GRAMD1C, BMP6, CLDN20, IFI30, SPAG4, CD37, RCSD1, STK39, EPCAM, CDCA7, TOP1, MMP12, IGK, CCN2, IFNAR2, CTSH, COL4A2, NEFM, ALOX12B, ADH7, ITGAL, CCN1, ADA2, DR1, CHRNA9, ALOX15B, DNER, FLG, AHNAK2, RGS4, OSBPL6, BDNF, EML1, ANKRD6, SELENOM, CSF3, P2RX5, CDK5R1, HSH2D, AGT, GSTA4, KRT1, FCRLB, CBR3, MMP1, DENND4B, POU2F3, CEP15, JCHAIN, MUC15, SPAG17, PXDN, DSC1, NDUFB7, DSG1, MFSD6, ADAM28, OLFML2B, RGS1, BPIFC, LCE2B, CD38, FABP4, CYTIP, HBA1, VCAN

Column: 12920_2025_2241_MOESM1_ESM.xlsx-Table_S5-High-NRGs_DEGs
Genes (29): SOCS3, BCL2A1, CSF3R, ITM2C, PDE4B, CSF2RB, RGS2, FOS, ARHGAP9, HCLS1, TENT5C, GPSM3, BTG2, CD53, G0S2, C5AR1, PECAM1, GMFG, IL1B, TRIB1, SLAMF7, SELL, EGR1, CXCR4, EVI2B, UCP2, SSR4, LAPTM5, CTSS

Column: 12920_2025_2241_MOESM1_ESM.xlsx-Table_S6-LASSO_RF
Genes (6): TENT5C, FOS, SOCS3, EGR1, G0S2, IL1B
